Source: Rummagene, which extracts columns of genes from supplementary tables. Genes are given as human symbols even where the study used another organism, and not in the table's order.

Genes (7): LEF1, AR, FOXO1, TCF7, TCF7L1, TCF7L2, BAD
Column: 12859_2017_Article_1958.nxml--Protein_2
Caption: To select important elements of PI**3**  The betweenness degrees of protein-protein interactions in the identified subnetworkFGFR2NF- κBRELAAKT1β-cateninBADCaspase9mTORFOXO1ARTCF7L2

Genes (5): AKT1, TCF7L1, TCF7, TCEAL1, LEF1
Column: 12859_2017_Article_1958.nxml--Protein_1_1
Caption: To select important elements of PI**3**  The betweenness degrees of protein-protein interactions in the identified subnetworkFGFR2NF- κBRELAAKT1β-cateninBADCaspase9mTORFOXO1ARTCF7L2

Genes (7): FGFR2, AR, BAD, RELA, TCF7L2, AKT1, FOXO1
Column: 12859_2017_Article_1958.nxml--Protein_2_1
Caption: To select important elements of PI**3**  The betweenness degrees of protein-protein interactions in the identified subnetworkFGFR2NF- κBRELAAKT1β-cateninBADCaspase9mTORFOXO1ARTCF7L2

Paper: PMC5751691
